Paper: PMC6348768
Source: Rummagene, which extracts columns of genes from supplementary tables. Genes are given as human symbols even where the study used another organism, and not in the table's order.

Column: mmc1.docx-0-Gene; mmc1.docx-1-Gene
Caption: Supplementary material
Genes (9): MT1A, MT1B, MT1E, MT1F, MT1G, MT1H, MT1M, MT1X, MT2A
